Gene lists read by software from the paper's tables and supplementary files (Rummagene). Names were converted to human gene symbols, whatever the organism studied; row order is not kept.

Genes (1517): MYO6, FLI1, KLF4, STYK1, CXCL16, NUAK2, KRT17, LIPE, KRT80, NEDD4L, CNTNAP4, DCAKD, SYTL1, MFSD2A, DMTN, MAP7, HOXD1, SACK1F, AIM2, SLC44A5, ARRDC1, LTB, FZD8, IGF2, MTARC1, NR4A1, FGFR3, PERP, TMC8, MCTP1, ANKRD13D, SLC12A4, C1orf116, CLOCK, LHX5, ITGA9, PCBD1, ALS2CL, INTS3, ZFP57, RHBDF2, PDGFA, ICAM1, OXTR, HIP1R, VSNL1, PFKFB2, PLEKHG5, CORO1A, MAOA, TNK1, FLT3LG, PLAUR, DENND6B, SYNGR3, RAB3D, LPCAT4, PLD6, HES7, PHGDH, LRRN1, SLC48A1, UNC13D, IL15RA, DDR1, MDM2, CNTN1, ASPHD2, VIPR1, MAPKBP1, MERTK, CHAC1, UPK3B, CPLANE2, MYLIP, LTBP3, PRKCZ, HOOK2, GPR87, LRP5, ELMO3, PTPRF, NR1D1, TTC39B, NALCN, COMTD1, FBN2, PRPF40B, EIF4E3, GLS2, PKHD1, FAAH2, YIPF2, SYTL3, SH3YL1, SIM2, IL18, HES6, SGK3, NEURL1, ARHGAP18, CAPRIN2, TMEM141, PROSER2, AQP3, RGS10, ANKS1A, SERPINB3, AGRN, APP, RBCK1, S1PR5, PLEKHF2, GJB5, CDK18, EHD3, THAP2, KIAA1328, PRRG4, GSAP, MMAB, ATP8B1, PDZRN3, ITGB2, ADGRG6, ULBP2, IGSF11, ARTN, ITGA7, PPP1R14C, FAM24B, ATP9A, OLR1, STK3, VDR, ATP7B, SCD5, KIF21A, CYP4F11, MYOCD, FDCSP, NPRL2, CDC42EP5, TMEM154, GRB14, TSTD1, CDS1, APOBEC3G, TMEM125, CEBPA, SPRY1, KDR, PROCR, OSGIN1, MYC, IRF5, FRAT2, C6orf132, THBD, ZNF550, SLC22A5, LAT2, ARHGEF35, RAPGEFL1, RNF223, HLA-C, EBI3, ZNF488, ESPN, GCOM1, PAPPA2, COX6B2, LYPD5, FHDC1, CASZ1, MAMDC2, LYN, OCLN, RTKN, HLA-DOB, F2R, CRABP2, MYO18A, INO80C, PLAU, GMIP, SPINT1, GDF15, SLC46A1, IGFL1, DLG1, SLC29A2, ZNF274, LRP8, CMIP, EPHB4, SLC27A3, SNPH, TMEM238, SAMD12, BICDL1, NRIP1, LRRN4, GBP3, CA2, ARHGAP24, MAPK13, GRK2, TSGA10, RASSF5, KCNS1, ZBED2, RASGEF1A, WDR91, TNFSF10, CD46, TESK2, WNT9A, LAD1, KRT6A, GPR85, CCDC62, JMJD7, NT5E, LTC4S, CX3CL1, RBP1, S100A11, ST6GAL1, AIF1L, SLC37A1, FRMD5, DMKN, CIITA, SACK1E, KLF8, GFI1, DOK7, NFKBIE, SERPINB13, MED8, POLR3D, SLC50A1, DSP, YRDC, CYP26B1, OSBP2, SUSD3, HID1, KLK11, SEMA3A, ST6GALNAC1, RPL3L, SRPX2, QPRT, SLC1A3, HAS3, STK26, SLC44A2, SH3KBP1, DAB2IP, SAA4, PUDP, ST3GAL5, PGCKA1, CELSR2, RAPGEF5, SLC18B1, SYNE4, SLC2A12, CEACAM19, KCNK6, ELOVL3, TMCO6, SACK1H, TTC28, C8orf34, FSCN1, CRYBG2, MYO5B, MAPK10, RAC2, SDHAF4, TJP3, NCF1, MCF2, DESI1, BBC3, KLK6, XK, PLPPR1, ETHE1, ANXA3, FKBP1B, ZNF750, KRT23, PRKD2, RNF149, ST6GALNAC5, ASGR1, IL33R, ADRB1, SLC28A3, PSMB8, SSC4D, EML6, SNX10, CCDC186, ANXA8L1, FNTA, RLBP1, GALNT12, IL17RD, MGARP, SMIM29, PYCARD, DSC2, HMGA2, COBLL1, LAMA3, LONRF1, PATJ, RTN4R, SOCS2, KLK7, ZNF385D, TBX1, P2RY1, CYP27B1, MCOLN3, KRT18, RNF39, HAGH, SYNPO2, PKIB, INPP5D, DBP, CYP2S1, FLRT3, CLCN6, BCR, PIR, RND3, FBXO27, RGMB, TNFRSF25, CEPT1, MISP, MDFI, MPZL2, PRDX5, HBEGF, MMP9, CD40, SH2D3A, PARD6G, EMP1, INHBE, IGSF9, IL4R, TMTC2, BEST4, PRICKLE4, NDN, EFEMP1, COL8A2, GCKR, LRATD2, SEMA4A, LTBP4, HES1, FAM181B, TPRG1L, NIBAN1, TMEM61, P2RY6, TLCD2, SH3RF2, CACNG7, MAP2K3, IFIT2, TIGD3, PLAT, MKRN2OS, CCND1, PTK6, IFNLR1, TMPRSS15, PDZD2, DBNDD2, HSD17B2, ACOXL, LDHD, KLHDC7B, IL27RA, ALDH3A1, PTPRR, LDB2, TOB1, CD164L2, TRIM21, SLC35D2, CD9, SYDE2, YARS1, HSH2D, SELENOW, TNFSF15, FBXO2, PRCD, CASP4, MMP25, BICDL2, KIF21B, NIPAL4, GBP5, C22orf23, TNIP3, SLC20A2, PCSK9, NUP62CL, STN1, CEACAM1, MT1E, SDR16C5, FDPS, CCL20, C1orf226, FOXN2, ANKRD46, EFNA3, METTL25B, B4GALT3, ADD2, ABLIM2, ETV4, SPRY2, NBL1, FGD6, VGLL3, HINT3, VAMP8, TOP6BL, EIF4A2, CLIC3, PDGFD, FEZ1, ARAP2, JUP, THSD4, LHX6, CKMT1A, TMIE, NFASC, YOD1, IFITM3, F2RL1, GAREM1, CTNND1, XDH, SH3TC1, APCDD1L, STYXL1, GPD2, NFKB2, NEURL1B, HSPA1A, CLTRN, CDC42BPG, CYP24A1, INSIG1, CCN6, F11R, SLC22A15, ZNF462, SIRPB1, SLC2A9, ALCAM, GJB2, ADCY7, ANK3, NHERF1, C9orf72, MANSC1, IGSF3, EPCAM, MOCOS, LDLR, E2F5, CCND2, RCSD1, EPB41, RHBDL1, FXYD3, TSPAN1, LSS, KLHL2, NOTCH1, DOCK4, POLB, ACBD4, NAGS, PTPN3, SOX7, ZMYND15, LRATD1, CLDN7, PIK3IP1, LMTK3, MPZL3, CARS1, GJB3, CCDC146, TRPM4, NHSL3, MYH14, CHST2, ENTPD3, NHERF2, GFOD1, AQP1, EGR1, AREG, GJB6, LYPD3, SOX6, WNT7A, EDN1, IER3, REPS2, PTGS1, CD72, DNM3, EXPH5, MYCL, UBA7, CFH, LINGO2, VNN1, CGN, FGF5, SERPINB2, JAK3, TRIM15, A2ML1, ESRP1, FERMT1, SPATA18, TMEM178B, TMEM200A, CLDN4, HES2, KLHDC9, RHOV, KRT34, RGP1, S100A7, KYAT1, SLC6A9, GPRC5C, IER5, SAMD10, ITGA2, GRAMD2A, PDCD2L, FZD5, POU4F1, DUSP22, TREM2, PVR, PRRG2, TMEM62, KLC3, VWDE, PPOX, CYP1A1, SH2D5, TMEM40, PCSK1N, SPRED2, AP1S3, GRIP1, PGAP6, CYGB, TRIM8, ABCG1, MARVELD3, SLC44A3, PHLDA3, KRT6C, NES, GARIN5A, LAMP3, KRT14, SSH3, GRAMD1A, PTPRU, DTNA, KCTD13, HTR1D, CD14, COL9A3, DSG2, CD74, SREBF2, IRF6, FBXO6, FYCO1, IL11, FXYD7, FXYD5, PKP1, TDRP, SOX13, PDGFB, KLHL11, STK38L, ETV5, NCCRP1, MYO1D, IFFO2, OCRL, SRCIN1, MROH6, CNGA1, TF, ADCK2, FOXO4, TNFRSF6B, TMBIM1, GDA, PPM1K, PRSS8, TGFA, APEH, PCED1B, INAVA, CASP1, ERN1, ITPKB, ZXDB, IFITM1, SPRY4, BMAL2, SLC31A2, TMC6, TINAGL1, ZNF341, OMA1, ARL14EPL, BEX2, BTBD8, SORL1, BHLHE40, BEX5, SERPINB9, MYO7A, RIMS2, FOSB, KCTD12, IFNGR2, NEIL1, BTN3A3, TBCK, MBP, PGAP2, FOXC1, NCF2, CKMT1B, HS3ST1, CYYR1, SEMA3F, PLK3, ANKRD13B, ARHGEF16, HCAR2, VANGL2, FGFR2, TRIB3, PPP1R13L, DGKH, TLL2, RNF224, ADTRP, SGK1, GFPT2, MAST4, F3, TSPAN13, FAM131A, CLCA2, ELFN2, ATP6V1F, AMOTL1, MYO1B, ATF7IP2, LAMC2, OSR2, LPAR2, TNFRSF10A, SIPA1L3, CC2D1A, MST1R, FAT2, FCRLA, ANTXR2, CAMSAP3, ADAM19, COL13A1, SLC12A7, EXOC6, CMTM7, ADGRV1, OSBPL10, GPR37, RNF125, PTP4A3, BTN3A2, LSR, DENND2D, KDF1, ERMP1, KCNJ2, MYORG, CD274, SP6, PLD2, PDP1, ATP13A2, FAM110A, MICA, DENND3, LGALSL, CARD10, CLIP4, PXYLP1, KLHL36, IL20RB, INKA1, COG5, EVPL, CD86, MINK1, MAFK, DUSP6, CSGALNACT1, AOX1, FAM241A, DUSP7, HMGA1, SLC39A11, BCL2L1, TPD52L1, FST, ZNF565, DGAT1, LRRC8A, CYBB, MICB, ADRB2, GALNT14, ANO9, GOLT1A, DUSP5, OVOL2, ADAT2, PADI2, RAB27A, ABCA2, KRT5, SYNGR2, SLC9A7, FDFT1, APOL3, REEP6, CACNA1S, VWA1, EPB41L4B, LYPD6B, TPBG, ARHGEF4, B4GALNT4, SP110, DTX2, CHMP4C, ADRA1B, CITED4, ABTB3, SOX9, RAB38, CMTM4, WRAP73, DHCR7, PKP3, FAM117A, B4GALNT2, AFAP1L2, SEMA6B, GRTP1, TAB3, STX1A, TNF, LPAR5, MORN4, PTPN18, MRNIP, NPDC1, MSR1, TNFRSF18, RAP1GAP, IL21R, PRRG1, LYPLA2, FYB1, ADM2, EXD3, NIT1, ISG20, DRAM2, CIMIP2B, CREG1, MCEE, SLC4A11, S100A9, SH3TC2, EZR, NPC1, PLCH2, CHIC2, DSCAM, NBEAL2, RIGI, SQOR, HEBP2, NPR1, HLA-DRA, PIWIL4, SACK1G, PIK3R3, CAVIN2, SMAGP, IDI1, SMPDL3B, ACER3, PJA1, RDH13, KLK9, ANKRD6, SLC52A3, BARX2, ARHGAP22, FBXO44, PLLP, LITAF, PHYHD1, APOL1, MTSS1, N4BP3, KLK10, ALPG, LIPG, WIPF3, MOB3B, TRPV4, CA11, KRT86, SAA1, DEF6, HSD11B2, TPK1, LRRC1, DNAH14, TRPT1, ITGB6, NMNAT3, MGAT4A, F12, PHYHIP, MMRN2, KIAA0040, RSPH3, ARID3B, JAG1, OAS1, SLC68A1, LPIN1, DSC3, SAA2, HES4, IL12A, SYBU, KLK8, GCC1, ARHGEF5, NET1, FAS, PPM1N, ACTA2, LCP1, FUT3, EGFL7, HAP1, CHRNB1, RNF128, ITSN2, EML2, TP63, DHRS3, SLPI, TMEM221, SLCO4A1, PIGV, CCDC24, SULT2B1, ERBB3, PRKG2, B3GNT3, GRHL3, STAP2, BEX1, NTF4, RAPGEF3, ATF3, TGM2, RGS16, SYT14, ARHGEF2, SERPINB4, NMU, NRARP, CFAP263, MOGS, METTL27, TDRD5, MARCHF9, FUT2, DSG3, TICAM1, BAIAP2L1, NTM, GDPD2, PAK1, STEAP2, KLHL13, MFAP5, KHDC4, MRM1, FAM135A, DCAF10, USP43, BBLN, CDH26, SLC16A13, AGAP2, PLEKHG4B, IL1A, DLL1, SCD, TUBGCP4, DNAJB9, PEAR1, PXDN, UBD, IL23A, KRT15, RPAIN, ADIRF, LRRC8B, PAIP2B, OTUD1, EPHB2, TRIB1, TNS4, SAT1, STX16, PRKCD, PNPLA3, CIMAP3, TNNT1, OTOP2, DUOX1, SLC25A23, MIF4GD, TRIM5, POLD4, WBP2, PRDM12, DCLK1, FGFBP1, ZNF460, ARHGDIB, KRT81, CCDC88B, TBC1D30, SPINT2, HOOK1, EFNB1, RHPN1, RNF144B, IGFBP7, ZP3, KAZN, PPARGC1B, MKNK2, EVPLL, ALPK1, AKR1A1, LIPH, CNKSR1, LIMK2, TAOK3, YBX2, PDP2, ALDH1A3, SEMA4G, KCNN4, KCNK1, STARD10, NLRP3, ADAP1, LRP4, ST14, SYT8, AASS, MARCHF1, CYB5R2, SDC1, CSTA, CYP2J2, CALB1, DYSF, MVD, SRGAP3, ACSL3, APOBEC3B, ARVCF, PLPP2, NIPSNAP1, HEPHL1, ELOVL4, LMBR1L, WNT2B, MSMO1, TUBG2, KRT9, LLGL2, RAB3IP, ACE2, SPRR1B, OSBPL3, RILP, MACC1, ARRDC4, SLC45A4, UBALD2, SESN2, ASNS, NECTIN1, LYSMD2, PLPBP, CFAP251, DENND1C, C19orf33, RNPEPL1, STEAP4, CARD16, BAG3, HAPLN3, TEF, FLOT2, PLXNA2, GRAMD2B, CBLC, LHX1, KBTBD6, CELSR1, SOWAHB, WNT4, IGSF8, S100A16, ACER2, DTX3L, S100A8, ADAM8, NOS1AP, PPP2R5A, FRAS1, LAMB1, PHLDB3, SPATA2L, SIRPB2, FHIP1A, TCIM, GDPGP1, TFEB, SERPINB1, TMC4, MARVELD2, CDH1, RNF152, ASB4, STEAP1, STXBP2, ARHGAP40, SOWAHC, GATA6, APLN, CDC42EP2, MPHOSPH6, ANKRD22, PGLYRP4, CAMK2B, SLC7A5, SACK1B, TAP1, PSMB9, ADAM28, SLAIN1, PFDN2, SEC16B, RBM11, PDLIM2, SPRYD3, ZXDA, ADGRG1, SHANK1, GCNT3, RBM47, PDLIM3, ARHGAP27, ACVR2B, SERPINB5, HLA-DQB2, MIA, BCAM, RNF43, CRACDL, TBC1D2, DUOXA1, RAB33B, PTPRZ1, RASSF6, MR1, ELOVL7, POU2F2, CEMIP, SLC52A1, H1-0, CHST11, PLS1, DAPP1, CLDN1, P2RX7, S100A12, RHOF, ARFGEF3, TCEAL2, LAMA5, PRDM8, MUC4, TENM2, ITGB7, TOR4A, LEMD1, ITGA3, RBM15, EPN2, GBP4, RAB11FIP4, SNCA, ZNF121, RARG, CA3, RAB25, GDPD1, TMC5, PSTPIP2, ABCA7, JPH1, C2orf15, DOCK6, GRK5, RTP4, IER2, A4GALT, ZNF385A, VILL, FDXR, FAM110C, CELF2, NATD1, GLB1L3, LRG1, VGLL4, EHF, ITGB4, GSDME, SNCG, ACTBL2, AUTS2, GSDMC, OSBPL2, BCL7A, FNDC11, ABLIM1, PRSS16, MREG, SH3BGRL2, RNF19B, PTK2B, HLA-DQB1, DUOXA2, PGPEP1, ALOXE3, SLC3A2, RAB17, EPS8L1, AMOT, KIAA1671, PTAFR, SLC1A5, LARGE2, AIG1, CLIP2, PTPN13, PLEKHG6, ADGRF4, FUT1, SH3PXD2A, SPTBN2, TRAPPC9, CCDC110, VNN2, FBXL16, SEMA7A, FAM241B, PTPN6, PYCR1, GNA15, NECTIN4, UGT1A6, EPHA1, IVL, IL22RA1, SERPINF2, PAK3, SERINC2, CAPN12, CAPN1, CNN2, OPN3, EPS8L2, S100P, CASP9, ISM1, IFIH1, KCNJ10, BST2, CCDC68, HSPA4L, TMC7, MPP7, TRIM22, CTDSPL, ZNF165, MYL2, ENPP5, LRSAM1, DUOX2, PPP1R18, CADPS2, ABCA6, S100A14, PRR15L, KLK5, FAM169A, NFE2, TMEM232, KRTAP1-5, MPC1, KRT7, CDH13, COL17A1, CD177, MICAL2, CDH3, TMEM54, EXOC1, ACVR1C, GBP6, KLHDC8B, VWA2, RASGRF1, CLDN16, RETSAT, ATOSB, SREBF1, ESRP2, RPS6KA1, C19orf73, BTN3A1, PHLDA2, RHCG, PITPNC1, HMBOX1, DTX4, NGFR, IL17D, BCAT2, TNXB, EGR3, HOPX, TP73, TCF7L1, CORO2A, ANO4, TMEM51, KRTCAP3, SRI, CTNNBIP1, STARD4, ESM1, FAT3, OAS2, RHOD, DLG3, MMP28, PRNP, PCDH19, TNNI1, ZPR1, PI3, LAMB3, PCCA, C16orf54, IRX2, PLEKHA8, PRXL2A, ANO1, SLC6A11, SCGB1A1, IL17RE, ACP7, SPARCL1, FRMD4B, SORBS1, CISH, RP1L1, PHACTR3, ZBTB48, IGFBP6, MUC16, BRSK2, CACHD1, PTGS2, CAB39L, AHCYL2, ITPRIPL2, IKZF2, MTUS1, ENTPD2, TRMT44, SLC27A2, GRB7, DUS2, LY6D, SLCO1B3, PLXNA1, SH3BP1, MFNG, ESR1, CLMB, FMNL2, TRIM7, ZNF18, ITGA6, STMN3, HSPA1B, DOCK9, GRAMD1B, OAZ3, RSKR, KLHL3, GLIS2, KRTAP2-3, ADGRF1, CDCP1, SLC25A22, NRCAM, FASN, ARHGEF37, ITPKC, SACK1A, TDRKH, DDX60, MCL1, CADM4, FAM89A, TRAF3IP3, ANOS1, ST6GALNAC2, GALNT3, CHST9, GPR3, LIF, TYMP, UNC5B, TMEM102, MUC1, TNNI2, TBC1D8B, TRIM34, HSPA1L, EPN3, TMCC3, GSTO2, LETM2, RGL3, GJB4, AMN1, OAS3, CR2, IL20, PSAT1, OPHN1, SH2D2A, PPL, ADORA2B, S100A2, GPR153, LRRC49, POLR1H, CDKN1A, TRANK1, ANKK1, TRPC4, PCSK6, CYSTM1, EPB41L5, KHDRBS3, FGD4, PICK1, TACSTD2, KBTBD7, SYT7, CD82, UBE2L6, C4orf36, DGKA, TMEM92, TTC22, EMB, MINDY2, SLC4A3, AGPAT2, WNT3A, TMEM184A, GRHL1, SLFN5, ACSS2, RASGRP2, CRB3, NTNG2, SLC37A2, PTPRB, COXFA4L3, SFN, BIK, PLEKHF1, MAFF, OCIAD2, PRSS22, SCARA5, FCHO1, CDC42SE1, C1orf210, PER3, EPHB3, PARP12, RAVER2, ARHGAP8, MCTP2, ANKRD1, OVOL1, SAMSN1, ATP2C2, ANKRD65, ABHD17C, BSPRY, MID1IP1, GPSM3, TFCP2L1, DENND2C, ETV7, GTPBP1, DBNDD1, MARCHF4, SOX15, THSD1, SPRED3, STARD5, ERVMER34-1, AP1M2, TUBE1, MYEOV, MLKL, ADCY6, USP53, PTPRE, PROM2, TGIF2, DLK2, RNF44, TTLL12, ATP8A1, ALOX5, PLXNB1
Column: 41598_2017_19010_MOESM7_ESM.xlsx-Coding-Unnamed_60
Caption: for both p-values and q-values into protein coding genes (PCG) (Supplementary Tables 4A and **4B**)  Supplementary table 4B

Genes (58): PARD6B, CYSRT1, UPK2, RSAD2, KRT19, CXADR, SLC24A3, PCDH1, CMPK2, DUSP4, EPPK1, PKP2, P2RY2, ADGRL1, ADAMTS1, ADAMTS12, GPRC5A, CAMK2N1, PLEKHA7, TSPAN18, IRF1, NOG, SCNN1A, HMGCR, SULF2, CCDC69, MVK, RPA4, NEDD9, SQLE, MFSD6, EPHA3, CACNG4, RASEF, SCEL, CARD11, KCTD1, RIPK4, PRR15, VGLL1, CDH4, MICALL1, SFRP1, HR, EDAR, PDPN, ADAMTS9, GRHL2, HMGCS1, PLCG2, FARP1, TRPV6, HSD11B1, TRIM29, ACOT11, ERRFI1, SHROOM3, BHLHE41
Column: 41598_2017_19010_MOESM7_ESM.xlsx-Coding-Unnamed_64
Caption: for both p-values and q-values into protein coding genes (PCG) (Supplementary Tables 4A and **4B**)  Supplementary table 4B

Genes (7): MME, CAMK1, H1-2, IL13RA2, SCG5, FBLN7, PCDHB6
Column: 41598_2017_19010_MOESM7_ESM.xlsx-Coding-Unnamed_66
Caption: for both p-values and q-values into protein coding genes (PCG) (Supplementary Tables 4A and **4B**)  Supplementary table 4B

Genes (84): ZNG1E, FBXL14, KITLG, ARHGAP42, ADAMTS16, TMEM97, ALG13, SLC29A3, CHN1, GRB10, FOXF1, SNAI2, TP53I11, PCDH9, ANAPC2, EGLN1, ELAVL2, SLC6A6, WDR81, NCOA5, ARHGAP45, ARHGEF11, KANK4, IL1R2, ZNF668, ZSCAN25, CMKLR2, ZNF114, NBPF9, PRAG1, SNX18, FGFR1, LRRC7, C8orf58, ZBTB2, URGCP, ZNF45, EEF1A2, PPARG, GPRC5B, SEMA5A, BAG1, AGFG2, RBM3, ZNF703, SLITRK6, STC1, SLC4A2, SUGP1, ZNF628, COL1A1, EDIL3, ROR1, NOTUM, PRMT2IP, NCDN, NRP2, TBL1X, MRTFA, LGR5, PHLPP2, EEF1A1, SYT12, TNS3, PLPP4, PI4KA, INHBB, MSC, SLC35F6, TNFRSF9, PLAAT3, TFAP2C, ASPSCR1, XYLT1, ELAC1, TMED7, KLHL4, ZNF180, FAM13B, PPP1R10, EFHD1, ARL4A, CALHM5, REPIN1
Column: 41598_2017_19010_MOESM7_ESM.xlsx-Coding-Unnamed_68
Caption: for both p-values and q-values into protein coding genes (PCG) (Supplementary Tables 4A and **4B**)  Supplementary table 4B

Genes (33): IL12RB2, CSF3, BTG2, IL24, APOE, RGS14, IL1B, POF1B, KRT6B, ERFE, RIMS3, PDZK1IP1, DMBT1, CXCL11, PPM1J, ZNF385B, TXNIP, NALF2, CXCL10, SHROOM4, G0S2, BATF2, LCN2, FES, PRSS12, PPP2R2C, P2RX5, KREMEN2, C15orf62, IL36G, SRGN, USH1G, IL1RN
Column: 41598_2017_19010_MOESM7_ESM.xlsx-Coding-Unnamed_70
Caption: for both p-values and q-values into protein coding genes (PCG) (Supplementary Tables 4A and **4B**)  Supplementary table 4B

Genes (1188): TNNC2, MECOM, ALDOA, SCNN1B, MED24, JUN, C8orf44-SGK3, ATG12, APAF1, PLCE1, COL2A1, FKBP5, CCNG1, DGKG, THEM4, IMPA2, CASP3, TF, GRIN2A, SCNN1A, TNFSF11, TAOK2, PFN1, ATP6V1F, MAPT, CDS1, IL6R, CXCL10, BIRC3, CCNA2, PPP2R5B, STX1B, SULT2B1, ITPR1, RRAGB, COL1A1, PIP5K1C, XIAP, ITGA4, MED16, EIF4EBP1, RPS6KA6, TFDP2, MAPK8IP3, PGK1, PPARA, OSMR, PLA2G6, MCM6, MAGI1, ADCY6, GTF2A2, COL27A1, E2F5, ACSBG2, RASGRF1, OCRL, BNIP3, PPP2R5A, BMPR1B, ADORA2B, FGFR2, CSNK1G1, SOCS6, ATP6V0B, DAGLA, TAB2, CAMK2G, MCM2, GTF2I, TBC1D1, NOTCH3, MAPK8IP1, ZBTB17, FGF11, TLN2, GNB4, TFDP1, NF2, SPRY1, ATP6V0E1, PTCH1, ATP6V0C, MED4, RAPGEF2, CACNA2D4, BAMBI, SLC16A2, SPHK2, GYS2, WNT11, PFKFB3, RHEB, BIRC2, DRD2, PRKAB2, MMP1, ITPKB, WNT3, EGFR, CCNH, PLCD3, SESN2, RELA, RAP1B, HSPA1L, SPRED1, RAF1, FOXO1, SERPINE1, SESN3, MYC, SCD5, SMC1A, SMAD6, EHHADH, CARD11, PTPRR, KCNB1, TAF7L, GABRP, RAB5B, ARAP3, JAK1, RXRA, MOB1A, TICAM1, PDGFD, DUSP3, ITGB1, GTF2F1, PKMYT1, MAPK12, GTF2H2C, PPP2R3A, CLTA, SDC1, COMT, CFTR, ADCY7, GNAS, PPP3CC, UNC13B, SLC27A4, PFKP, PI4KB, DUSP6, ITGA6, ITGAV, MAP4K2, GNA15, RAP1A, CDC45, TRAF1, CRTC2, TACR1, TNXB, PPP2R1A, SUFU, ITGA11, MAP3K5, PRKACB, ANGPTL4, CRKL, TAF8, FGF5, FBXO43, CDC42, LPAR4, PPP2CB, TAF1, PRKG2, SMAD7, IMPA1, ESR1, SREBF1, INHBB, HDAC2, PIAS2, INPP1, NTF3, NR4A1, RYR1, HMGCR, ME1, CALB1, DAGLB, COL4A1, PPP2CA, FLNC, EDN1, ULK1, ECSIT, COL11A1, GLI1, NR1H3, CCNB1, ENO2, RIN1, BAX, ADRB2, CALML3, BCL10, ITGA1, SNAP25, TNFSF10, HK2, FBXO5, CRY1, MAP3K11, SLC8A1, CDC23, CPEB1, PTPN11, IL2RG, MMP2, RPTOR, ATP6V1C1, PIK3CB, MAD2L2, PFN4, CBLB, ADRB1, GLI3, GNG12, SLC27A6, ACVR1, CAMK4, MLYCD, PGAM5, PER1, IL12RB2, PAK1, SENP2, NKD1, KAT2B, DGKH, PARD3, EFNA5, TBK1, ETS2, MAPK14, EXOC2, CYP1A1, MAGI2, SLC16A10, PIK3R3, STMN1, DVL3, ITGB4, JAK2, PIK3CA, TBXA2R, TAF7, WWC1, PDGFC, PPM1B, GAS1, TAF9B, RAC2, DLG2, HSD17B3, FBP1, CNTF, NAPA, CSNK2A1, MAPK1, TAB3, ITGA2, DGKI, RAB11B, SMAD1, NCOR1, ULK2, IL15RA, CDC6, IL21R, ERCC2, VEGFC, MCM7, MAP2K7, AP2S1, ATP6V0D1, AKT1S1, LTB, ORC6, STRADA, PARD6B, NF1, S1PR1, TAF6, DUSP2, HSP90B1, SIPA1L3, FADS2, TEC, PDK1, INPP5B, BID, IRF1, IL1R2, FZD4, INHBC, RASA1, CACNB4, EREG, PAK6, SOCS5, RAB14, SIPA1L2, SMAD9, PPP3R1, GTF2H4, MAP4K4, PDHA1, ANAPC11, ITGB2, CHEK2, PMAIP1, RASGRP3, PARD6G, GTF2F2, SLC2A4, TRADD, BMP8B, TEAD1, ERC1, P2RX6, CACNG7, CSNK1A1, CSNK2A2, DCN, EPHA2, PFKL, COL6A3, UNC13A, CXCL8, TLR4, DLG4, CCNA1, TNFSF14, GDF9, ADCY9, TCIRG1, PLA2G4A, NFKBIB, PTTG1, TAF1L, ARRB2, TCF7L1, F2R, GADD45A, ATP6V0A4, LAMA4, FZD7, CRK, LLGL1, PLK4, MET, MAP3K8, DUSP10, MMP9, PKN3, PRKG1, MAP3K7, MAP3K2, COL6A1, LDLR, STK11, ID2, PDE1C, STAT1, CXCL2, GNA11, RELB, CSF2, FLNB, SMURF1, IRAK1, RPS6KA3, SIRT1, STX2, ATP2A2, TNFSF13B, FZD5, MAPK10, GNAO1, SCP2, GABRA2, CD82, NR1D1, CPLX1, RASSF1, SESN1, PLCB4, INHBA, FGF19, TAF5, TNFRSF1B, IFNGR1, IL1A, TBL1X, STAM2, CDKN2C, CAT, LAMC2, LIPE, DNM1L, VDAC2, PRKAA1, PHKB, ATP1A1, LAMA3, DVL1, PRKCE, WNT6, PLTP, ARNT, ITGB8, SMURF2, STAT2, MCM4, MAPKAPK2, CDKN1A, NGFR, PPP1CC, HKDC1, BCL2, ABL2, ANAPC5, BTC, TRAF2, SULT1E1, MAP4K3, PLCB3, PRICKLE1, MAP2K3, RASAL1, INPP4A, SIPA1, CASP9, RGS14, IPPK, SPHK1, TNFAIP3, PIK3C2A, ATP2B1, PIP4K2B, STRADB, CUL2, MAP2K2, FRAT2, GTF2H1, TAF10, ADGRB1, PLK2, RRAGD, IL11, VASP, PLA2G4C, IFNAR2, RALA, GRIN2D, ATP6V0A1, CLTC, TEAD4, ATF2, ZMAT3, GABARAPL1, TIAM1, HSPA1A, TP53, CACNA1S, COL5A1, STIM1, RASA3, EGLN2, JUNB, ACSL3, ITGA9, STX3, FZD6, IRS1, GABRG2, ATP1B1, CLTCL1, RASGRP2, ELK1, STIM2, SCD, THBS3, CDK7, VEGFA, INPP5D, IL4R, FAAH, ORC3, CDC20, LAMC1, ATM, CCN2, ORC1, PCNA, PIAS4, BHLHE41, TNC, ACSL5, E2F1, RAB5A, IL18R1, RPS6, IL20RB, RAPGEF4, CTBP1, CAMK2D, SLC25A5, BIRC5, NOS1, EI24, PPIF, STK4, TIMP1, CXCL1, SRF, CAMKK1, MAPK13, RCAN2, CDIPT, AKR1C1, COL5A3, CCNB3, MKNK2, CD36, ROCK2, G6PC3, CPT1B, TAF13, COL6A2, RAPGEF3, NPAS2, DGKQ, BBC3, ATP6V0A2, THRA, ATP6V0E2, CAMKK2, AKT2, CPT2, FGFR3, DVL2, COL1A2, PFKFB4, E2F3, TNFRSF10B, EDNRB, PPP3CB, BMAL1, ORC2, BHLHE40, FYN, PRKACA, RRM2, TNFRSF11A, PER3, BRCA1, TP73, PPP2R2A, MMP7, ILK, RPS6KB2, ORAI3, PRKDC, NTSR1, AP2B1, CD14, NCOA1, TCF7, ID1, ATP6V1E2, HDAC1, BUB1, HSP90AB1, FOXO4, PARP1, PLD2, PPP3CA, FZD10, RB1, PIK3AP1, HHIP, MAPK7, HK1, MYD88, P2RX7, STS, FZR1, TLR2, PRKCD, CDS2, MAD2L1, ADRA1D, GABRG1, CFLAR, CD40, TGFB2, NFKBIE, SHC3, CXCL3, CLCF1, TAF15, GNAI3, VDAC1, INPP5K, THRB, PHKA2, BMP2, IL20RA, CDK4, DUSP7, STAM, SLC27A2, RIPK1, ORAI1, PDGFA, JAK3, IKBKG, FGFR1, GYS1, CYP1B1, GTF2H2, FOXO6, PFN2, DUSP9, TBPL1, PLAU, CBLC, TSC2, STAT6, DUSP8, TAF4B, FST, PPP2R5D, ATP2B4, HSD11B1, AFDN, LATS2, STAT5B, PLCB2, CSNK1D, SGK1, RASSF5, PXN, CXXC4, MYB, STAT5A, ACVR1B, CACNA1C, CCNE2, ANAPC13, RORC, ITGB6, MCL1, MAP3K20, AKR1D1, ABL1, NRAS, SYNJ2, LTBP1, LPAR5, VDR, KL, GAPDH, RUVBL1, CXCL12, SDC4, FGF13, JAG1, CYP2J2, RPS6KA1, VAV2, PPP1CB, PAK4, MCM3, WNT5B, LIFR, TEAD2, GABRE, CCND1, HSD17B8, CDC7, GNAQ, TRAF6, IRAK4, CCNE1, CYBB, TGFA, CDC14B, CTNNA1, PLA2G12A, KDR, MAD1L1, CDC16, AGRN, VEGFB, DUSP5, CPT1A, AXIN2, UBE2I, APOC3, DNM1, CD44, RORA, PI4K2B, RASAL2, ACOX3, MAP2K1, PLCD1, KIT, FPR1, RRAS, FGFR4, RALBP1, GNB5, STAG2, CCL2, IL22RA1, PORCN, IL7, FZD9, ACADM, NLK, WTIP, SMC3, CACNG8, TAF9, SGO1, COL4A6, TBC1D4, HBEGF, PATJ, ACACA, WNT16, PPARG, GUCY1A1, SPRY2, DBI, MAPKAPK3, FN1, AKR1C3, DUSP4, SLC2A1, PIK3C3, RHOA, SOD2, NCOA2, RPS6KA4, EEF2, AP2A2, CYP7B1, RAPGEF1, ITGA7, BMPR2, LPAR6, MED14, CSF1, ACTG1, TCF7L2, RBX1, ADIPOR2, MAPK11, ANAPC4, KITLG, RYR2, YWHAG, RAB10, CSNK1G2, COL3A1, GPC4, NOD2, SYNJ1, PTK2, AFP, GNAI2, MTM1, DAAM2, WEE1, PTAFR, PRKD2, PRKAG1, PIK3C2B, DGKD, IL1R1, RBL1, P2RX4, AP2M1, TNF, IL15, CLOCK, HRAS, NFATC2, SIAH1, SOCS1, FOXO3, LAMB1, ESPL1, STXBP1, FBXW11, ANAPC2, KAT2A, VANGL1, STAG3, CD47, SCARB1, IGF1R, TGFB1, LAMTOR3, NOTCH1, HSD11B2, MAP2K5, EFNA1, RAB23, RXRB, RPS6KA2, ELOB, PRKAG2, ELAVL1, LAMB3, LPAR1, PRKCQ, MOB1B, MAGI3, ALOX5, ARAF, IL13RA2, CACNB3, TAOK3, PIKFYVE, LAMA5, ATP1B3, TNFRSF1A, RRAGC, BCL2L1, PLA2G4B, MCM5, TP53I3, AMOT, GABRQ, STEAP3, CCND2, LEF1, MAP3K12, IL1B, DBF4, TGFBR2, CASP7, ACSL4, ATP6V1H, LAMB2, ID3, CX3CL1, PIP5K1A, GABARAP, GTF2H3, SLC18A2, ANGPT1, PRKCA, RAC3, SOCS7, DUSP1, AXIN1, SP1, DAXX, RASGRP1, STAG1, FGF2, PRLR, SFN, NKD2, PIAS3, GADD45B, PI4KA, EIF4E2, PHLPP2, TYK2, MEF2C, THBS2, WNT5A, UGT1A6, HSD17B2, CDKN1B, MED12, ULK3, CUL1, E2F2, IFNAR1, COL4A4, NRG1, GHR, CACNA1B, SHISA5, CASP10, GAB2, PPARD, BAD, ITGB7, DNM2, CD8A, NOG, CACNA2D1, PPM1D, ACTB, AKT3, PLCB1, EIF4E, CD38, PRKX, CDC25A, SRD5A1, RASGRF2, DNM3, SORBS1, TBP, STAT4, IL6, PPP1CA, CPT1C, IL2RB, IL24, WNT7A, PLK1, CACNG4, PLA2G4E, LEPR, WNT2B, E2F4, VCAM1, PFKFB2, PIM1, ATF4, ACVR1C, DKK1, RAB8A, GABRA3, TFRC, SLC25A4, PIP4K2C, SMAD5, ATP6V0D2, PFKM, THBS1, CDKN1C, BUB1B, SCNN1G, DLG1, ACACB, SIN3A, PDGFRB, RAG1, CDH1, PHLPP1, BCL3, RPS6KB1, IKBKB, CHEK1, RRAGA, STK3, WNT9A, SLC27A5, LPAR2, ATP6V1B1, BRAF, SPRY4, AP2A1, MED13L, PKN1, SFRP1, PTGFR, SLC27A1, CAMK2B, CSF1R, GNG4, ADRA1B, PARD6A, SH2D2A, DDIT4, AR, ORAI2, CCL5, HTR2C, ROCK1, CLTB, AGAP2, FOSL1, CTNNBIP1, CDC26, BDNF, MYLK, OLR1, DDB2, ACOX2, VDAC3, LHB, TAB1, RGL1, PLCG1, CAB39L, FAS, SNAI2, CDK6, CREB3L1, CACNA2D3, HSD17B1, CBL, ADCY3, PAK2, APC2, BCL2L11, ACSL1, PKN2, IGFBP3, CSF3, HMOX1, GUCY1A2, PDGFB, COL5A2, ITGA5, PIP4K2A, CDC25C, PIK3CD, HRH1, GTSE1, CISH, FZD8, VANGL2, RAPGEF6, ICAM1, SRD5A3, HDAC3, MAP2K4, MDM2, RAB3A, CHRM3, SPRED3, CTNNB1, NSF, NCK2, PLAAT3, SPRED2, MLST8, PTGS2, INPPL1, CSNK1G3, RASSF6, ITPR2, PITX2, CREB1, PHKG2, GNA12, NTRK2, PERP, LAMA2, PPP2R2C, MRAS, FASN, INSR, CCNB2, RGL2, SKP1, WNT3A, YWHAE, WNT10B, CREB5, RICTOR, CCL20, SHC1, SERPINB5, ID4, MAPK3, YWHAQ, ARRB1, SOCS2, KSR1, INHBE, CYP11A1, TAS2R5, PTEN, FZD2, GUCY1B1, TAOK1, IL6ST, NFKB2, PLA2G2A, NTF4, HTR7, MAP3K1, CDC37, DOCK4, BCL6, LCK, SMC1B, ATP6V1E1, ANGPT4, MAP2K6, RAC1, INPP5A, INPP4B, FLNA, RAP1GAP, ITGA2B, MAP3K4, GTF2IRD1, ACVR2B, TAF6L, EIF4B, WNT7B, ADORA2A, PTPN6, PRKAA2, SKP2, PLK3, PLCG2, IL13RA1, TP53BP2, PDGFRA, ITPKC, PTK2B, FYB1, STK36, GLI2, P2RY1, ITCH, EGLN1, RAPGEF5, PTGER3, NGF, OXTR, ITGA10, PAK3, CCND3, IL20, FBXL3, TH, LPAR3, INPP5J, SPP1, SMO, MYLK4, RIGI, IL23A, HMMR, IL12A, SMAD2, IFNGR2, LYN, IL7R, WNT4, FKBP4, FZD1, GNB2, YWHAB, GNAL, MAPK8IP2, GNG10, TAF11, LRP6, ETS1, MAPKAPK5, GNG11, HSPB1, LAMA1, DGKA, MGLL, ITGA3, BPNT2, SOX2, CTBP2, RASA2, CDC27, CACYBP, CYP27A1, MLKL, PRICKLE2, RALB, CTNND1, YWHAH, CREB3L2, STAT3, CASP8
Column: 41598_2017_19010_MOESM13_ESM.xlsx-GENES-PROLIFERATION; 41598_2017_19010_MOESM12_ESM.xlsx-GENES-PROLIFERATION
Caption: was applied to all 3717 DEGs found in our analyses of q-values (Supplementary Table **6D**)  Supplementary table 6D

Genes (861): CDC23, RASGRF1, PRKACA, CASP7, CRK, FGFR4, TAOK3, RASGRP3, PIP5K1A, ORC2, PAK3, ORC6, FBP1, JAG1, ITGA2B, SLC2A4, ENO2, NLK, SOX2, ANGPT4, MRAS, RASAL1, LPAR1, PRKCE, PIK3CA, GLI2, CSF1R, MCM2, INPP5A, PDK1, G6PC3, PLK2, XIAP, TSC2, PFKFB4, ATP1B3, CCR10, GYS2, AXIN2, MAP3K7, RASAL2, GRK6, ARNT, IL15, MAPKAPK5, CDS2, ULK1, PARP1, CASP10, PLCD3, GRK2, MYC, TNFSF11, SKP2, RAC1, ATF4, MAP2K7, NFKBIE, ORC1, IL6, FGF11, TRIP10, PRKACB, YWHAE, PPM1B, PAK1, CCL26, PPP3CA, RAB5A, RBX1, MAP2K3, IL1R1, MAPK8IP3, ROCK1, HDAC3, ITPKB, FKBP5, PRKAR1A, E2F1, CDC42, PRKDC, PPARD, ELK1, CACNG4, MMP7, EGLN1, VEGFA, RAF1, PRKAR2B, PPARA, ELOB, HK1, PLCB4, CPT1B, IL18R1, PRKAG1, FZR1, PFN2, STAT1, MCM3, WEE1, BCL10, SIRT1, LAMTOR3, PLA2G2A, MAP3K4, GNG4, WNT6, FLNC, SLC16A2, E2F4, KIT, TAB1, PPP2CB, CTNNBIP1, TLR4, PLCE1, BIRC5, CACNA1C, CD14, AMOT, NF1, FOSL1, CXCR2, BCL2, VEGFB, PLK4, S1PR1, BCL2L1, ID2, GNB5, IL1R2, PRKAR1B, MAD2L2, FZD4, IGF1R, ADCY6, EFNA5, ATP1A1, PFN4, MCM4, P2RY1, CCNH, TBC1D4, ITCH, CXCL10, TCF7L1, RRAGA, MMP9, PTK2, PDGFD, THBS1, PARD6B, ETS1, NCK2, ITGB1, PLA2G6, KDR, TNFRSF1B, PI4K2B, NGF, HRAS, SLC16A10, VAV2, CCNA2, RPS6KA2, IL1B, CSNK1A1, NFKBIB, SOCS2, ULK2, CAMK2D, BCL2L11, NKD2, PPARG, TEAD2, LPAR5, VEGFC, MAP3K5, RASGRP2, ZBTB17, DDIT4, AKT2, MEF2C, DGKG, UBE2I, NGFR, GADD45B, TNFSF14, WNT11, SFN, CSF2, RAPGEF2, CCND3, CCN2, WNT5B, WTIP, PRKCA, GABARAPL1, SP1, PDGFC, GADD45A, MOB1B, CHEK2, MAPK14, NOTCH3, PYGB, CDKN1B, RIGI, AXIN1, FYN, KAT2B, PPP3CC, AFDN, PLCB3, KAT2A, CDK4, INPP5D, APC2, INPP4B, ANAPC2, CDK6, CREB1, PFN1, LHB, GABARAP, CBLC, JAK3, PTPN6, PTTG1, PIP4K2C, FZD7, PRKAB2, SKP1, TNFRSF1A, SPHK2, RHOQ, MYD88, DUSP6, GNAS, ARAP3, CDC20, PPP1R3B, STAG1, BBC3, INSR, CDC25A, RALBP1, NTRK2, MAGI2, CDC6, PIK3C3, SOCS5, TGFB2, PFKP, PAK4, FLNA, SLC27A4, TFDP2, NTF4, LCK, HBEGF, FLNB, CACNG8, ACOX3, SIPA1L2, IRAK1, CACYBP, CDKN1C, LEF1, PRKX, SLC27A2, ARRB1, GNA12, SERPINE1, PTPRR, MAP4K4, STAG2, RPS6KA1, CXCR1, CSF1, PLCB2, MAP2K1, RAPGEF3, PLA2G4B, MAPK1, RPS6KA3, MAPK3, PPP1R3C, RAP1A, AGAP2, DKK1, THRB, GRK5, ADCY7, SLC27A6, FGF13, GRIN2A, RB1, NCOR1, PPP3R1, TICAM1, TRAF2, PLA2G12A, SMAD1, DBI, EXOC2, RHOA, RASA1, DBF4, PGK1, EGLN2, GNAI2, INPP5J, HSPA1A, FOXO6, CACNA1B, PDGFB, RGS14, EXOC7, PIK3CD, CXCL9, MLKL, HSP90B1, CD8A, PFKL, ROCK2, CXCL14, PIK3C2B, NCOA2, BUB1, CCR7, STMN1, RAP1GAP, IRF1, RXRA, CDC14B, EIF4B, FLOT2, SIPA1L3, BIRC3, MAP3K2, PAK6, DUSP4, IL7R, MAPT, RUVBL1, STK3, NF2, GNAO1, MAPK12, CXCL11, SRF, PPP2R1A, MCM6, LTB, CPT1A, TNF, BCL3, CSNK2A2, THRA, FAS, CDK7, CDH1, CACNB3, PTPRF, TEAD1, SCD, PLCD1, EIF4E2, EDN1, VASP, DGKQ, PRLR, CDC45, CYP27A1, FASN, HDAC1, TP53, PIK3R3, DGKH, CACNG7, CCNB1, CAMK2G, JUN, TP73, MAP2K4, PRICKLE1, VCAM1, ACADM, CXCL16, FOXO4, RBL1, PATJ, NOTCH1, ATG12, CREB3L1, PDE3A, TIMP1, TF, IFNGR1, KSR1, MED12, MED24, KITLG, FRAT2, SMAD2, FZD9, CAMK2B, BUB1B, CACNA2D3, CREB5, ATP2A2, ILK, WNT5A, SMC1A, MDM2, DRD2, ITPKC, TBK1, PLA2G4A, CCNE2, DUSP1, MAP2K2, WNT10B, IRS1, ITPR1, TCF7, TRADD, TRAF6, MAD2L1, NR1H3, FZD10, RIPK1, MAP4K2, TIAM1, RPS6, RAPGEF5, ERC1, PIP4K2B, TNFRSF11A, CTBP1, TGFB1, ALDOA, ME1, STAT5A, WNT3, RAC2, PRKCQ, RPS6KA6, RAPGEF1, ANAPC13, PRKAR2A, BTC, SYNJ2, PLK3, GNG12, ITGB2, MAPK10, CCND1, RXRB, INPP5B, MAP2K5, IPPK, SORBS1, PIP5K1C, FZD1, STK4, ADORA2A, PPP2CA, PORCN, PIKFYVE, SOCS1, DLG2, CBL, IL1A, GYS1, PAK2, ANAPC11, TAB2, CXCL1, LRP6, PRKAA1, MAP3K11, DLG1, MAP2K6, FGFR2, RPS6KA4, PLA2G4C, FADS2, PTK2B, DUSP5, IMPA1, ATF2, RAP1B, ANGPT1, PLA2G4E, STRADA, CDKN2C, MTM1, FGF19, PLD2, MAGI1, MAPK7, NTF3, CCNB3, PRKAA2, RPS6KB2, ECSIT, MED14, CACNB4, BMP8B, GNB2, SIAH1, YWHAQ, ACTG1, NRG1, DUSP7, TAOK1, TEC, HTR7, RPTOR, ACOX2, PKMYT1, PI4KB, BAMBI, PLK1, ACACA, SPHK1, BNIP3, SLC27A5, PPP2R2A, MAP3K8, GNG10, SGK1, FPR1, CBLB, RAG1, TEAD4, DGKI, FGFR1, MAP3K1, PRKCD, RHEB, C8orf44-SGK3, HSPB1, CXCL2, F2R, EHHADH, PTGS2, SCP2, ADCY3, MAGI3, PARD3, MOB1A, WNT16, BIRC2, PPP2R2C, CCNB2, STAT3, PGAM5, CUL1, PPP1R3F, TGFBR2, CXCL3, PDGFRB, ACSL5, BCL6, BMPR1B, MAD1L1, CFLAR, BPNT2, ITGAV, HK2, PLAU, SMAD7, PRKAG2, MED13L, RAPGEF4, ACSBG2, NFKB2, YWHAH, SYNJ1, GAPDH, LLGL1, YWHAB, VANGL2, PIK3C2A, PRKD2, ARRB2, FZD2, MMP2, RPS6KB1, HKDC1, STK11, CASP9, DGKD, JAK2, CD40, MMP1, PREX1, MECOM, E2F2, PCNA, PTPN11, WWC1, CACNA2D1, PLTP, IL6R, CTNND1, PFKFB2, NFATC2, TFRC, JUNB, AKT1S1, E2F5, MAP3K20, TH, TRAF1, INPP5K, RIN1, PRICKLE2, NR4A1, MLST8, CDS1, SOCS6, MAP3K12, ATM, DVL1, OLR1, FGR, RRAGD, CASP3, GNG11, RGL1, SFRP1, CDC16, RELA, CDC25C, HSPA1L, INPPL1, BDNF, TAB3, PPP1CC, FGF5, RCAN2, ADORA2B, ANGPTL4, CCND2, SOCS7, PDGFRA, ABL2, SHC1, CYBB, CCNE1, PI4KA, WNT4, CTBP2, RASSF6, RASA2, ADCY9, ESPL1, CDKN1A, BMP2, MET, RRAGB, IRAK4, CCL20, NRAS, ACACB, ARAF, MAPKAPK3, DOCK4, LPAR2, CARD11, MAPK8IP1, EGFR, DAXX, GNAQ, CRKL, IKBKG, RASSF1, ORC3, CPT1C, CALML3, ANAPC5, PLCB1, PTPN1, TFDP1, CCL5, TP53BP2, HSP90AB1, BMPR2, ABL1, HMOX1, FGF2, LYN, MAPK8IP2, ULK3, LIPE, DLG4, CCL2, NCOA1, TBL1X, DUSP10, SMC3, EIF4EBP1, RASGRF2, CAB39L, CX3CL1, GAB2, MED16, CXCL8, MAP4K3, CCL22, CXCL12, FOXO3, STAT2, DNM1L, DUSP3, MAPK11, EIF4E, CD36, TCF7L2, YWHAG, EPHA2, FZD6, RAB5B, CTNNA1, PPP1CB, SMC1B, PPP3CB, ESR1, RALA, MED4, IMPA2, WNT3A, DAAM2, INPP4A, NCF1, RRAGC, ANAPC4, CACNA1S, PHKA2, EFNA1, LPAR4, DUSP8, APOC3, PARD6G, SHC3, MAPK13, DGKA, ACSL1, FBXW11, IKBKB, CSNK2A1, TNFSF13B, GNB4, RGL2, PDHA1, CDC27, ACTB, PARD6A, CPT2, STAT5B, LATS2, PLCG2, CDC7, MAPKAPK2, TLN2, RASGRP1, AKT3, TNFSF10, FGFR3, LPAR3, MCM5, RASA3, ITPR2, CACNA2D4, CUL2, PIP4K2A, FYB1, BRAF, PDE3B, ID1, SLC2A1, RAPGEF6, SLC27A1, SIPA1, PPP1CA, DVL3, NKD1, RRAS, CDIPT, CHEK1, SIN3A, GRK3, PLAAT3, SREBF1, FKBP4, GNAI3, PHKB, CDC26, BAD, PIAS4, ACSL4, RICTOR, PHKG2, SENP2, RASSF5, PTEN, ICAM1, SNAI2, PFKFB3, TNFAIP3, WNT2B, CCL27, PIK3CB, ATP1B1, E2F3, CASP8, DUSP2, IFNGR2, OCRL, PLCG1, CSNK1D, RELB, HDAC2, CXXC4, PDGFA, FZD5, GPC4, INPP1, WNT9A, SOD2, CTNNB1, TAOK2, CISH, MCM7, RALB, DUSP9, CAT, FZD8, CCL28, FOXO1, AFP, PXN, RAC3, ETS2, MKNK2, NOD2, WNT7B, EREG, SH2D2A, WNT7A, ACSL3, SCD5, VANGL1, CREB3L2, DVL2, CCNA1
Column: 41598_2017_19010_MOESM13_ESM.xlsx-GENES-EVADING_GROWTH_SUPPRESSORS; 41598_2017_19010_MOESM12_ESM.xlsx-GENES-EVADING_GROWTH_SUPPRESSORS
Caption: was applied to all 3717 DEGs found in our analyses of q-values (Supplementary Table **6D**)  Supplementary table 6D

Paper: PMC5792437 (part 8 of 66)
